Gene lists read by software from the paper's tables and supplementary files (Rummagene). Names were converted to human gene symbols, whatever the organism studied; row order is not kept.

Genes (22): A2M BST1 C1RL C4B CD46 CD55 CD59 CD81 CFB CFI CLU H2BC8 HLA-A HPX ITGA4 LYZ NOTCH1 PHB1 PTPN6 SERPING1 TF WFDC3
Column: JEV2-13-e12401-s005.xls-DEPs_related_to_immune-Supplementary_table_5_GSEA_of_human_immune_response_between_hRPCs-EVs_and_hRPCs
Caption: highlighted the human immune response as the upregulated pathway in hRPC‐EVs (Figure 4f, Table **S5**)  Supplementary Information  Click here for additional data file

Genes (43): ABCC1 ABCC4 AKAP12 APOE ATP1A2 ATP2B1 ATP2B4 BCR CAV1 CEACAM1 EDNRB FGFBP3 NHERF1 OCLN PTPRJ RHOA ROCK1 ROCK2 SLC12A2 SLC16A1 SLC16A2 SLC1A1 SLC1A3 SLC1A5 SLC29A1 SLC29A2 SLC2A1 SLC2A3 SLC38A2 SLC38A5 SLC44A1 SLC5A6 SLC6A6 SLC7A1 SLC7A3 SLC7A5 SLC7A8 SRC TFRC TJP1 TJP2 TJP3 YES1
Column: JEV2-13-e12401-s003.xls-table1-Supplementary_table_3_GSEA_of_vascular_process_in_circulatory_system_between_hESCs-EVs_and_hESCs
Caption: system set was upregulated in hESC‐EVs compared to that in hESCs (Figure 3f, Table **S3**)  Supplementary Information  Click here for additional data file

Paper: PMC10752800
